Gene lists read by software from the paper's tables and supplementary files (Rummagene). Names were converted to human gene symbols, whatever the organism studied; row order is not kept.

Genes (160): ADAMTS12, ADORA1, AHCTF1, AHR, AIM2, AKAP6, ALCAM, ANK3, APC, APP, AURKA, AXL, BCL2L1, BIRC3, BMP2, CACNA1C, CADM1, CARD18, CASP5, CCL20, CCR3, CCR7, CD1D, CD247, CD36, CD38, CD3G, CD44, CD53, CD55, CD6, CD96, CHIA, CHST4, CIT, CLEC9A, CTNNBL1, CXCL8, CYP7B1, CYRIB, DCN, DEFB123, DEFB125, DEFB126, DEFB127, DLG1, DOCK2, DOCK8, DUSP10, E2F7, EIF2AK2, EREG, ETS1, FCAR, FLRT3, FOXP1, FYB1, GBF1, GRAP2, GREM2, HAVCR2, HDAC4, HDAC9, HHLA2, HLA-B, HLA-DPB1, IFI16, IGF1R, IGF2BP1, IGF2BP3, IKZF3, IL12RB2, IL13RA2, IL1RAP, IL20RA, IL2RA, INHBA, IRF4, ITK, JAML, KIF13A, KLHL13, LBP, LCP2, LGALS16, LGR4, LRRC4C, LRRTM3, LRRTM4, LRTM1, LYST, MARCHF1, MME, MMP26, MSH3, MSN, MYH10, NHEJ1, NOX4, NRG1, NRP1, OTUD7A, PAG1, PAK1, PAK3, PAX2, PCSK5, PDCD1LG2, PDE4B, PDE4D, PELI2, PKHD1L1, POLR3B, POU2AF1, PPARA, PPP3CA, PRKCB, PRKCE, PRKCH, PRKCQ, PSMA1, PTK2, PTPRC, PTPRJ, RAB11FIP4, RAG1, RAG2, RALA, RFTN1, RIPOR2, RNASE7, ROCK2, RORA, RUNX1, SCART1, SFTPD, SIGLEC14, SKAP1, SKAP2, SLA, SLAMF1, SLAMF7, SLPI, SOCS5, SPPL3, SPTBN1, SYK, TACR1, TENM1, TLR4, TMEM131L, TMIGD3, TNFRSF11B, TNFSF18, TNIP1, TRAF6, TRIM15, UBE2N, UVRAG, ZNF675
Column: NIHMS1735974-supplement-source_data_ext_fig_8.xlsx-8f-Ring1B_Bound_Immune_Genes

Genes (159): ADAMTS12, ADORA1, AHCTF1, AHR, AIM2, AKAP6, ALCAM, ANK3, APC, APP, AURKA, AXL, BCL2L1, BIRC3, BMP2, CACNA1C, CADM1, CARD18, CASP5, CCL20, CCR3, CCR7, CD1D, CD247, CD36, CD38, CD3G, CD44, CD53, CD55, CD6, CD96, CHIA, CHST4, CIT, CLEC9A, CTNNBL1, CXCL8, CYP7B1, CYRIB, DCN, DEFB123, DEFB125, DEFB126, DEFB127, DLG1, DOCK2, DOCK8, DUSP10, E2F7, EIF2AK2, EREG, ETS1, FCAR, FLRT3, FOXP1, FYB1, GBF1, GRAP2, GREM2, HAVCR2, HDAC4, HDAC9, HHLA2, HLA-B, HLA-DPB1, IFI16, IGF1R, IGF2BP1, IGF2BP3, IKZF3, IL12RB2, IL13RA2, IL1RAP, IL20RA, IL2RA, INHBA, IRF4, ITK, JAML, KIF13A, KLHL13, LBP, LCP2, LGALS16, LGR4, LRRC4C, LRRTM3, LRRTM4, LRTM1, LYST, MME, MMP26, MSH3, MSN, MYH10, NHEJ1, NOX4, NRG1, NRP1, OTUD7A, PAG1, PAK1, PAK3, PAX2, PCSK5, PDCD1LG2, PDE4B, PDE4D, PELI2, PKHD1L1, POLR3B, POU2AF1, PPARA, PPP3CA, PRKCB, PRKCE, PRKCH, PRKCQ, PSMA1, PTK2, PTPRC, PTPRJ, RAB11FIP4, RAG1, RAG2, RALA, RFTN1, RIPOR2, RNASE7, ROCK2, RORA, RUNX1, SCART1, SFTPD, SIGLEC14, SKAP1, SKAP2, SLA, SLAMF1, SLAMF7, SLPI, SOCS5, SPPL3, SPTBN1, SYK, TACR1, TENM1, TLR4, TMEM131L, TMIGD3, TNFRSF11B, TNFSF18, TNIP1, TRAF6, TRIM15, UBE2N, UVRAG, ZNF675
Column: NIHMS1735974-supplement-source_data_ext_fig_8.xlsx-8f-Unnamed_4

Genes (1415): AADAC, ABAT, ABCA1, ABCA13, ABCA4, ABCC8, ABHD5, ABI3BP, ABLIM3, ABRA, ABTB3, ACACA, ACAD10, ACBD6, ACO1, ACOT11, ACP3, ACRV1, ACSM6, ACSS3, ACTA2, ACYP2, ADAM19, ADAM22, ADAMTS12, ADAMTS6, ADAMTSL1, ADAMTSL3, ADARB2, ADCY2, ADCY8, ADD2, ADGRB3, ADGRD1, ADGRE3, ADGRF5, ADGRL2, ADGRL3, ADGRV1, ADH4, ADORA1, AFAP1, AFF3, AFTPH, AGBL1, AGBL4, AGMO, AHCTF1, AHR, AIM2, AK8, AKAP6, AKR1E2, ALCAM, ALG9, ALK, ALOX5, ALPK2, AMBRA1, AMFR, AMOTL1, AMPD3, AMPH, ANGPT1, ANK3, ANKRD1, ANKS1A, ANKS1B, ANKS4B, ANO2, ANO3, ANO4, ANO5, ANTXR1, ANTXR2, ANXA13, ANXA3, ANXA5, ANXA7, AOX1, APBA1, APBB1IP, APBB2, APC, APCDD1, APOB, APP, AR, ARHGAP24, ARHGAP31, ARHGAP32, ARHGAP42, ARHGEF28, ARNT2, ARPP21, ART3, ASAH2, ASAP1, ASAP2, ASB18, ASCL4, ASPA, ASTN1, ASTN2, ATF3, ATF6, ATL1, ATP10B, ATP13A4, ATP13A5, ATP2B1, ATP2B2, ATP6V1C1, ATP8A2, ATP9A, ATRN, ATXN1, ATXN10, ATXN2, AUH, AURKA, AUTS2, AXL, BAALC, BABAM2, BACH1, BARX2, BASP1, BBOX1, BBX, BCAR3, BCAS1, BCL11A, BCL11B, BCL2L1, BCLAF1, BFSP1, BICDL1, BIRC3, BMI1, BMP2, BMPER, BNC1, BPIFC, BSPH1, BTBD9, BTC, BTD, BTG4, BTNL3, CA10, CA3, CAB39, CACNA1A, CACNA1C, CACNA1D, CACNA1E, CACNA2D3, CACNB2, CACNG4, CACNG5, CADM1, CADM2, CADM3, CADPS, CALCB, CAMK1D, CAMK2D, CAMKMT, CAMTA1, CARD16, CARD18, CARMIL1, CASP5, CASQ2, CASR, CAST, CATSPERB, CBLB, CBX2, CBX8, CCDC102B, CCDC172, CCDC60, CCDC81, CCL20, CCNG2, CCNY, CCR3, CCR7, CCT6B, CCT7, CD109, CD1D, CD247, CD36, CD38, CD3G, CD44, CD53, CD55, CD6, CD84, CD96, CDC26, CDC42EP3, CDC73, CDCP1, CDH10, CDH12, CDH13, CDH18, CDH23, CDH8, CDH9, CDK17, CDKAL1, CDKL3, CDS1, CEACAM5, CEACAM7, CEP112, CEP128, CEP83, CFAP54, CFAP58, CFAP61, CFAP65, CFAP77, CHD6, CHEK1, CHGB, CHIA, CHIC2, CHN2, CHODL, CHPT1, CHRM3, CHRNA7, CHST11, CHST4, CIT, CLCA2, CLDN10, CLDN16, CLEC9A, CLIC5, CLIP4, CLMP, CMSS1, CMYA5, CNIH3, CNNM1, CNTN4, CNTN5, CNTNAP2, COA1, COBL, COBLL1, COL11A1, COL14A1, COL19A1, COL28A1, COL4A5, COL6A5, COL9A1, COLEC10, COPB1, CPB2, CPEB1, CPEB4, CPNE4, CPQ, CPVL, CR1L, CRADD, CREB5, CRIM1, CRISPLD1, CRMP1, CRTAC1, CRYM, CSGALNACT1, CSMD3, CTCFL, CTDSPL, CTNNA1, CTNNA2, CTNNA3, CTNNBL1, CTNND2, CTSK, CWF19L2, CX3CR1, CXCL8, CYLC2, CYP19A1, CYP1B1, CYP24A1, CYP2C8, CYP2S1, CYP4F22, CYP7B1, CYRIA, CYRIB, DAAM1, DAB1, DACH2, DAP, DCBLD1, DCDC2, DCN, DCP1B, DDAH1, DDR2, DDX10, DEFB123, DEFB125, DEFB126, DEFB127, DENND5B, DEPTOR, DEUP1, DGAT2L6, DGKB, DGKG, DIRAS2, DISC1, DKK2, DLC1, DLG1, DLG2, DLGAP1, DMD, DMRT1, DNAAF1, DNAAF11, DNAH10, DNAH11, DNAH14, DNAH6, DNAH8, DNAI3, DNAJB14, DNAJC6, DNASE2B, DNER, DNHD1, DNMBP, DNTT, DOCK2, DOCK3, DOCK8, DOK5, DPF3, DPYD, DPYSL5, DRC1, DSCAM, DST, DTNB, DTX4, DUSP10, DYDC1, DYDC2, DYNC2H1, DYSF, E2F7, EBAG9, EBF1, EBNA1BP2, EDIL3, EEA1, EFEMP1, EFHC1, EFNA5, EGF, EGLN3, EHF, EIF2AK2, EIF3F, EIF3H, EIF4E3, ELAVL4, ELL2, ELMO1, ELMO2, ELOVL2, ELOVL6, ELP4, EMC2, EMCN, EML1, EMSY, ENPEP, ENPP2, ENPP6, ENTPD1, EPAS1, EPB41L3, EPDR1, EPG5, EPHA3, EPHA4, EPHA6, EPHB1, EPS15, ERC2, EREG, ERG, ERP29, ERP44, ESM1, ESR2, ESRP1, ESRRB, ESRRG, ETFBKMT, ETS1, ETV1, ETV6, EVA1A, EVI5, EXOC2, EXOC6B, EXOG, EXT1, EYA2, EYA3, EYS, F11, F13A1, FAM13A, FAM20A, FAM81B, FANCM, FARS2, FAT1, FBLN5, FBN2, FBXL5, FBXL7, FBXO15, FBXW8, FCAR, FCRL2, FCRL6, FDX1, FEZ1, FEZ2, FGD5, FGD6, FGF10, FGF13, FGFR2, FGG, FGGY, FHIT, FIGLA, FILIP1L, FLI1, FLRT3, FMN2, FNBP1L, FNDC1, FNDC3B, FOLH1, FOLR3, FOXA1, FOXG1, FOXI3, FOXN4, FOXP1, FRAS1, FRMD3, FRMD4B, FRMD6, FRS2, FSHR, FSTL5, FTO, FUBP1, FUT9, FXYD6, FYB1, FZD3, FZD6, GAB1, GABBR1, GABRA6, GABRB1, GABRB2, GABRG3, GAD2, GALC, GALNT10, GALR1, GARIN2, GAS2, GAS2L3, GBF1, GBP3, GCLC, GDA, GEN1, GFRA1, GIMAP4, GINS3, GIPC2, GK2, GLB1L3, GLRA1, GLRX, GLUD2, GNA14, GNAO1, GNAS, GNAT3, GNG12, GNG2, GNPTAB, GOT1, GPAM, GPAT3, GPC3, GPC5, GPM6A, GPR155, GPR158, GPX5, GRAMD1B, GRAMD2B, GRAP2, GREB1, GREM2, GRIA4, GRID2, GRIN2A, GRIN2B, GRM5, GRM7, GRP, GRXCR1, GTF2A1L, GTF2F2, GUCY1A2, GUCY2F, GXYLT2, HAO1, HAS2, HAVCR2, HBE1, HBG2, HDAC4, HDAC9, HEMGN, HEPACAM, HEPHL1, HERC6, HEY1, HHAT, HHLA2, HIVEP3, HK2, HLA-B, HLA-DPB1, HMGA2, HMGCLL1, HNF1B, HNF4A, HOMEZ, HPGDS, HPSE2, HS3ST2, HS3ST3A1, HS6ST2, HSPB8, HTR3B, HTR4, ID2, IFI16, IFT81, IGF1R, IGF2BP1, IGF2BP3, IHO1, IKZF1, IKZF3, IL12RB2, IL13RA2, IL1RAP, IL1RAPL1, IL1RAPL2, IL20RA, IL2RA, IL5RA, INHBA, INPP4B, INSC, INSM1, IPMK, IRAG1, IRF4, IRF6, IRX1, IRX5, ITGA2, ITGA9, ITK, JAKMIP1, JAKMIP2, JAM3, JAML, JAZF1, JMJD1C, JRKL, KALRN, KANK1, KATNAL2, KBTBD8, KCNB1, KCNB2, KCND3, KCNH5, KCNH8, KCNIP1, KCNIP4, KCNJ15, KCNJ16, KCNJ6, KCNK10, KCNK2, KCNK5, KCNMA1, KCNN3, KCNQ3, KCNQ5, KCNS3, KCNU1, KCNV1, KHDRBS2, KHDRBS3, KIAA0040, KIAA1217, KIF13A, KIF26B, KIF5B, KIF6, KIRREL3, KLHL13, KLHL29, KLHL8, KRT27, KRT39, KRTAP2-1, KRTAP2-4, KSR2, KY, LAPTM4A, LARGE1, LBP, LCE1A, LCP2, LDB2, LGALS13, LGR4, LHCGR, LHFPL2, LIN54, LIN7A, LINGO2, LIPA, LIX1, LMBRD1, LMX1A, LONRF2, LOXL2, LPAR1, LPO, LPP, LRBA, LRFN5, LRIG1, LRMDA, LRRC4C, LRRC7, LRRC8D, LRRN1, LRRTM3, LRRTM4, LRTM1, LSAMP, LSM11, LTBP1, LTBP2, LYPD4, LYST, LYVE1, M1AP, MACF1, MACROD2, MAF, MAGED1, MAGI1, MAGI3, MAL2, MAML2, MAML3, MAP2K6, MAP3K7CL, MAP7D3, MAPK10, MAPRE2, MBD2, MBOAT2, MCF2L, MCMBP, MCOLN3, MCTP2, MDGA2, ME3, MECOM, MED13L, MEIS1, METAP1, MFAP3, MGAT4C, MIA2, MICAL2, MITF, MME, MMP1, MMP10, MMP16, MMP26, MMP3, MMP7, MOB3B, MOBP, MOK, MOV10L1, MPP7, MPPED2, MPZL2, MPZL3, MRGPRX1, MRPL33, MRPS22, MSANTD4, MSH3, MSI2, MSMO1, MSN, MSX1, MTA3, MTF2, MTFR1L, MTHFD2L, MTR, MTUS2, MUC15, MUCL1, MUSK, MYBPC1, MYCN, MYF6, MYH10, MYO16, MYO1D, MYO3A, MYO5B, MYPN, MYRIP, MYT1L, NAA15, NAA25, NAALAD2, NAALADL2, NALF1, NAP1L1, NAV2, NCALD, NCAM1, NCEH1, NCKAP5, NDFIP1, NDRG2, NDUFAF5, NEBL, NEDD4, NEDD4L, NEFL, NEK1, NEK10, NEK2, NELL1, NETO1, NF2, NFASC, NFIA, NGF, NHEJ1, NKAIN3, NKX2-1, NLGN4X, NLK, NLRP14, NME7, NMNAT2, NNMT, NOL10, NOS1, NOS1AP, NOVA1, NOX3, NOX4, NPAS2, NPAS3, NPFFR1, NR1H4, NR2C1, NR3C1, NR3C2, NR5A2, NRAP, NRCAM, NREP, NRG1, NRG3, NRP1, NRXN1, NRXN3, NSF, NSRP1, NSUN6, NT5E, NTF3, NTM, NTN1, NTN4, NTNG1, NTRK2, NUP54, NWD1, NXPE4, NXPH1, OC90, OLFML3, OPALIN, OPCML, OPHN1, OPN3, OR10A6, OR10T2, OR11G2, OR1J2, OR1J4, OR2H1, OR2M5, OR2T1, OR4D1, OR4D10, OR4D5, OR4S1, OR51B5, OR56A4, OR5A2, OR5AU1, OR6P1, OR7A10, OR7A17, OR7A5, OR8A1, OR8B12, OR8B3, OR8B8, OR8D1, OR8D2, OR9G4, OR9Q1, OSBPL3, OSBPL8, OSBPL9, OSGIN2, OSTN, OTOR, OTUD7A, OVOL2, OXR1, P3H2, PACRG, PAG1, PAH, PAK1, PAK3, PAK5, PALLD, PANK1, PANX1, PANX3, PAPPA, PAPPA2, PARD3, PATE1, PATJ, PAX2, PAX7, PBX1, PBX3, PCDH11X, PCDH7, PCDHB1, PCDHB16, PCDHB9, PCED1B, PCSK2, PCSK5, PCSK6, PDCD1LG2, PDE1C, PDE4B, PDE4D, PDE4DIP, PDE7B, PDE8A, PDE8B, PDGFC, PDGFD, PDLIM5, PDP1, PDZRN3, PEBP4, PELI2, PHACTR1, PHF24, PHF3, PHKB, PHLDB2, PIEZO2, PIP4K2A, PIP5K1B, PIPOX, PITPNC1, PIWIL4, PJA1, PKHD1, PKHD1L1, PKIG, PKNOX2, PLA2G4A, PLAC1, PLCB1, PLCB4, PLCE1, PLCL2, PLEKHB2, PLEKHG1, PLEKHG4B, PLPPR1, PLPPR5, PLXNA4, PLXNC1, POC1B, POLR3B, POU2AF1, POU2AF3, POU2F3, POU3F4, POU5F1B, POU6F2, PPARA, PPFIA2, PPP1CC, PPP1R16B, PPP2R2B, PPP3CA, PPP4R4, PRDM9, PRICKLE2, PRIM2, PRKACB, PRKCA, PRKCB, PRKCE, PRKCH, PRKCQ, PRKG1, PRKN, PRODH2, PROM1, PRR20C, PRR5L, PRRX2, PRSS50, PSG11, PSG2, PSG4, PSG9, PSMA1, PTCD2, PTCD3, PTGDR, PTGFRN, PTHLH, PTK2, PTPN14, PTPRC, PTPRD, PTPRG, PTPRJ, PTPRK, PTPRR, PTPRT, PWP1, PXDNL, PXYLP1, QPCT, R3HDM1, RAB11FIP4, RAB18, RAB22A, RAB3B, RAB3C, RABGAP1L, RAD18, RAD51B, RAD54B, RAG1, RAG2, RALA, RALGAPB, RANBP9, RAP1A, RAPGEF4, RARB, RASAL2, RASGEF1B, RASSF9, RAX, RBFOX1, RBKS, RBM20, RBM24, RBPJ, RBPMS, RDX, REEP3, REG4, RELL1, RELN, REN, RETREG1, RFLNA, RFTN1, RFX3, RFX4, RGL1, RGS22, RGS5, RGS6, RGS7, RGS8, RHOBTB3, RIC8B, RIMS1, RIMS2, RIPOR2, RIT2, RMND5A, RNASE11, RNASE12, RNASE7, RNF130, RNF180, RNF182, RNF220, RNF43, RNLS, ROBO1, ROBO2, ROCK2, ROR1, ROR2, RORA, RPH3A, RPL31, RPP30, RPRD1B, RPS6KA6, RPS6KC1, RRM2B, RSPO1, RSPO2, RTN1, RTN4, RUNX1, RUNX1T1, RUNX2, RUNX3, RUSC2, RXFP1, RYR2, RYR3, SAAL1, SAMD4A, SATL1, SBF2, SBSPON, SC5D, SCART1, SCCPDH, SCGB2A1, SCML4, SCN10A, SCN11A, SCNN1B, SCYL3, SEC14L1, SEC16B, SEC22B, SEC61A1, SEMA5A, SEMG2, SENP7, SERTAD2, SETBP1, SFMBT2, SFTPD, SGCD, SGIP1, SH3BP5L, SH3RF1, SH3RF2, SHE, SHQ1, SHROOM3, SHTN1, SIGLEC14, SIGLEC5, SIPA1L2, SKAP1, SKAP2, SLA, SLAMF1, SLAMF7, SLC14A2, SLC16A1, SLC16A9, SLC17A1, SLC17A3, SLC17A4, SLC17A6, SLC17A8, SLC19A1, SLC1A2, SLC1A3, SLC1A6, SLC22A10, SLC22A24, SLC22A9, SLC24A3, SLC24A4, SLC25A48, SLC26A2, SLC27A6, SLC2A2, SLC30A10, SLC30A8, SLC31A1, SLC34A2, SLC35F3, SLC36A2, SLC38A9, SLC4A4, SLC5A1, SLC5A12, SLC5A7, SLC6A20, SLC6A5, SLC7A8, SLC8A1, SLC9A4, SLCO1A2, SLCO5A1, SLF1, SLIT2, SLIT3, SLMAP, SLPI, SMARCA1, SMARCA2, SMC5, SMC6, SMG7, SMOC1, SMURF2, SMYD3, SNAP25, SNCA, SNCAIP, SNRK, SNTB1, SNTG2, SOCS5, SORBS1, SORCS1, SORCS3, SORL1, SOX6, SPA17, SPAG1, SPAG6, SPATA18, SPATA22, SPATA6, SPATS2, SPO11, SPOCK1, SPON1, SPPL3, SPRED2, SPTA1, SPTB, SPTBN1, SRD5A2, SRFBP1, SRGAP3, SRRM4, SRSF5, SSH1, SSR3, ST18, ST6GALNAC3, ST6GALNAC5, STAB2, STAMBPL1, STARD13, STEAP1B, STK17A, STK3, STK4, STON1-GTF2A1L, STON2, STOX1, STX3, STXBP3, SUCLG2, SUCO, SUDS3, SULF1, SUMF1, SUPT3H, SV2B, SYBU, SYK, SYNE2, SYNPR, SYT1, SYT9, TACR1, TAF2, TAL1, TBC1D1, TBC1D31, TBC1D5, TBC1D8, TBPL2, TBX15, TBX3, TC2N, TCF4, TDRD7, TDRD9, TECTA, TECTB, TEKT1, TENM1, TENM2, TENM3, TENM4, TESC, TET1, TEX11, TEX12, TEX14, TFAP2B, TFAP2D, TFPI, TG, TGM2, THADA, THOC3, THRB, TIAL1, TIPRL, TLE4, TLL1, TLR4, TMEFF2, TMEM108, TMEM131, TMEM131L, TMEM132D, TMEM150C, TMEM163, TMEM182, TMEM225, TMEM233, TMEM33, TMEM63C, TMEM64, TMEM65, TMEM74, TMEM87B, TMOD1, TMPO, TMPRSS15, TMTC2, TNFAIP8, TNFRSF11B, TNFSF18, TNFSF8, TNIP1, TNN, TNNI3K, TNR, TOP1MT, TOP2B, TP53BP2, TP63, TPO, TRAF6, TRAM2, TRAPPC13, TRIM15, TRIM2, TRIM29, TRIM40, TRIM49, TRIM9, TRIO, TRIT1, TRPC4, TRPC4AP, TRPC5, TRPC6, TRPC7, TRPM3, TRPS1, TSHR, TSHZ2, TSHZ3, TSPAN5, TSPAN8, TTC33, TXNDC16, TYR, UBE2E2, UBE2N, UBR2, UBR5, UGT2A3, UNC13C, UNC5C, UNC79, UQCC1, URAD, USP24, USP44, USP46, UTP23, UTS2B, UVRAG, VDR, VMP1, VPS41, VRK2, VSNL1, VSTM2A, WAC, WASF2, WDPCP, WDR36, WDR41, WFDC12, WWC1, XDH, YAP1, YBX1, ZBED11, ZBTB38, ZC3H14, ZDHHC17, ZFHX3, ZFPM2, ZKSCAN4, ZMAT1, ZMAT4, ZNF177, ZNF19, ZNF254, ZNF385D, ZNF423, ZNF462, ZNF503, ZNF638, ZNF675, ZNF699, ZNF7, ZNF704, ZNF706, ZNF831, ZP2, ZPBP, ZSWIM5
Column: NIHMS1735974-supplement-source_data_ext_fig_8.xlsx-8i-Correlated_Gene

Genes (14): CD74, HLA-DMA, HLA-DMB, HLA-DOA, HLA-DOB, HLA-DPA1, HLA-DPB1, HLA-DQA1, HLA-DQA2, HLA-DQB1, HLA-DQB2, HLA-DRA, HLA-DRB1, HLA-DRB5
Column: NIHMS1735974-supplement-source_data_fig_4.xlsx-4d-RNF2_Correlated; NIHMS1735974-supplement-source_data_fig_4.xlsx-4d-RSF1_Correlated; NIHMS1735974-supplement-source_data_fig_4.xlsx-4d-EZH2_Correlated

Genes (158): ADAMTS12, ADORA1, AHCTF1, AHR, AIM2, AKAP6, ALCAM, ANK3, APC, APP, AURKA, AXL, BCL2L1, BIRC3, BMP2, CACNA1C, CADM1, CARD18, CASP5, CCL20, CCR3, CCR7, CD1D, CD247, CD36, CD38, CD3G, CD44, CD53, CD55, CD6, CD96, CHIA, CHST4, CIT, CLEC9A, CTNNBL1, CXCL8, CYP7B1, CYRIB, DCN, DEFB123, DEFB125, DEFB126, DEFB127, DLG1, DOCK2, DOCK8, DUSP10, E2F7, EIF2AK2, EREG, ETS1, FCAR, FLRT3, FOXP1, FYB1, GBF1, GRAP2, GREM2, HAVCR2, HDAC4, HDAC9, HHLA2, HLA-B, HLA-DPB1, IFI16, IGF1R, IGF2BP1, IGF2BP3, IKZF3, IL12RB2, IL13RA2, IL1RAP, IL20RA, IL2RA, INHBA, IRF4, ITK, JAML, KIF13A, KLHL13, LBP, LCP2, LGR4, LRRC4C, LRRTM3, LRRTM4, LRTM1, LYST, MIA2, MME, MMP26, MSH3, MSN, MYH10, NHEJ1, NOX4, NRG1, NRP1, OTUD7A, PAG1, PAK1, PAK3, PAX2, PCSK5, PDCD1LG2, PDE4B, PDE4D, PELI2, PKHD1L1, POLR3B, POU2AF1, PPARA, PPP3CA, PRKCB, PRKCE, PRKCH, PRKCQ, PSMA1, PTK2, PTPRC, PTPRJ, RAB11FIP4, RAG1, RAG2, RALA, RFTN1, RIPOR2, RNASE7, ROCK2, RORA, RUNX1, SCART1, SFTPD, SIGLEC14, SKAP1, SKAP2, SLA, SLAMF1, SLAMF7, SLPI, SOCS5, SPPL3, SPTBN1, SYK, TACR1, TENM1, TLR4, TMEM131L, TNFRSF11B, TNFSF18, TNIP1, TRAF6, TRIM15, UBE2N, UVRAG, ZNF675
Column: NIHMS1735974-supplement-source_data_fig_5.xlsx-5h-Correlated_Gene

Genes (47): CCL1, CCL11, CCL13, CCL14, CCL15, CCL16, CCL17, CCL18, CCL19, CCL2, CCL20, CCL21, CCL22, CCL23, CCL24, CCL25, CCL26, CCL27, CCL28, CCL3, CCL3L1, CCL3L3, CCL4, CCL4L1, CCL5, CCL7, CCL8, CX3CL1, CXCL1, CXCL10, CXCL11, CXCL12, CXCL13, CXCL14, CXCL16, CXCL17, CXCL2, CXCL3, CXCL5, CXCL6, CXCL8, CXCL9, LIX1, LIX1L, RNF2, XCL1, XCL2
Column: NIHMS1735974-supplement-source_data_ext_fig_7.xlsx-7g-Breast_Invasive_Carcinoma_TCGA_PanCancer_Atlas

Genes (47): CCL1, CCL11, CCL13, CCL14, CCL15, CCL16, CCL17, CCL18, CCL19, CCL2, CCL20, CCL21, CCL22, CCL23, CCL24, CCL25, CCL26, CCL27, CCL28, CCL3, CCL3L1, CCL3L3, CCL4, CCL4L1, CCL5, CCL7, CCL8, CX3CL1, CXCL1, CXCL10, CXCL11, CXCL12, CXCL13, CXCL14, CXCL16, CXCL17, CXCL2, CXCL3, CXCL5, CXCL6, CXCL8, CXCL9, LIX1, LIX1L, RSF1, XCL1, XCL2
Column: NIHMS1735974-supplement-source_data_ext_fig_7.xlsx-7g-Unnamed_6

Genes (47): CCL1, CCL11, CCL13, CCL14, CCL15, CCL16, CCL17, CCL18, CCL19, CCL2, CCL20, CCL21, CCL22, CCL23, CCL24, CCL25, CCL26, CCL27, CCL28, CCL3, CCL3L1, CCL3L3, CCL4, CCL4L1, CCL5, CCL7, CCL8, CX3CL1, CXCL1, CXCL10, CXCL11, CXCL12, CXCL13, CXCL14, CXCL16, CXCL17, CXCL2, CXCL3, CXCL5, CXCL6, CXCL8, CXCL9, EZH2, LIX1, LIX1L, XCL1, XCL2
Column: NIHMS1735974-supplement-source_data_ext_fig_7.xlsx-7g-Unnamed_12

Genes (231): ACTL6A, ACTR5, ACTR6, ACTR8, AICDA, APOBEC1, APOBEC2, APOBEC3A, APOBEC3B, APOBEC3C, APOBEC3D, APOBEC3G, APOBEC3H, ARID1A, ARID2, ASH1L, ATF2, BAP1, BAZ1A, BCL7A, BMI1, BPTF, BRCA1, BRCC3, BRD4, BRD9, BRDT, BRPF1, BRWD1, CARM1, CBX1, CBX2, CBX3, CBX4, CBX5, CBX6, CBX7, CBX8, CDY1B, CDYL, CDYL2, CHD1, CHD3, CHD4, CLOCK, CREBBP, CTCF, CUL4A, CUL4B, DDX5, DNMT1, DNMT3A, DNMT3B, DNMT3L, DOT1L, DPF3, DZIP3, EED, EHMT1, EHMT2, EP300, EP400, EZH1, EZH2, GLYR1, GTF3C1, GTF3C4, HDAC1, HDAC10, HDAC11, HDAC2, HDAC3, HDAC4, HDAC5, HDAC6, HDAC7, HDAC8, HDAC9, ING1, ING2, ING3, ING4, ING5, INO80, JMJD6, KAT2A, KAT2B, KAT5, KAT6A, KAT6B, KAT7, KAT8, KDM1A, KDM1B, KDM2A, KDM4A, KDM4B, KDM4C, KDM5A, KDM5B, KDM5C, KDM5D, KDM6A, KDM6B, KDM7A, KDM8, KMT2A, KMT2C, KMT5A, KMT5B, KMT5C, LRWD1, MBD1, MBD2, MBD3, MBD4, MECOM, MECP2, MORF4L1, MPHOSPH8, MSH6, MTA1, MTA2, MTA3, MYSM1, NCOA1, NCOA2, NCOA3, NSD1, NSD2, NSD3, OGA, OGT, ORC1, PARP1, PBRM1, PCGF1, PCGF2, PCGF3, PCGF5, PCGF6, PHC1, PHC2, PHC3, PHF1, PHF13, PHF19, PHF2, PHF20, PHF20L1, PHF21A, PHF8, PRDM2, PRDM9, PRMT1, PRMT2, PRMT5, PRMT6, PRMT7, PRMT9, PYGO2, RAD21, RAG2, RBBP4, RBBP7, RBPJ, RIOX1, RNF168, RNF2, RNF20, RNF40, RNF8, RSF1, RUVBL1, RUVBL2, SETD1A, SETD1B, SETD7, SETDB1, SETMAR, SFMBT1, SGF29, SIRT1, SIRT2, SIRT3, SIRT4, SIRT5, SIRT6, SIRT7, SMARCA1, SMARCA2, SMARCA4, SMARCA5, SMARCB1, SMARCC1, SMARCC2, SMARCD1, SMARCE1, SMNDC1, SMUG1, SMYD1, SMYD2, SRCAP, SUZ12, TAF1, TAF3, TDG, TDRD10, TDRD3, TDRD5, TDRD7, TDRD9, TDRKH, TP53BP1, TRDMT1, TRIM37, TRRAP, UHRF1, UHRF2, USP12, USP16, USP21, USP22, USP3, USP44, USP49, USP7, ZBTB33, ZBTB38, ZBTB4, ZCWPW1
Column: NIHMS1735974-supplement-source_data_ext_fig_1.xlsx-1b-Unnamed_0

Genes (223): ACTL6A, ACTR5, ACTR6, ACTR8, AICDA, APOBEC1, APOBEC2, APOBEC3A, APOBEC3B, APOBEC3C, APOBEC3D, APOBEC3G, ARID1A, ARID2, ASH1L, ATF2, BAP1, BAZ1A, BCL7A, BMI1, BPTF, BRCA1, BRCC3, BRD4, BRD9, BRDT, BRPF1, BRWD1, CARM1, CBX1, CBX2, CBX4, CBX6, CBX7, CBX8, CDY1B, CDYL, CDYL2, CEACAM1, CHD1, CHD3, CHD4, CLOCK, CREBBP, CTCF, CUL4A, CUL4B, DDX5, DNMT1, DNMT3A, DNMT3B, DNMT3L, DOT1L, DPF3, DZIP3, EED, EHMT1, EHMT2, EP300, EP400, EPC1, EZH1, EZH2, GLYR1, GTF3C1, GTF3C4, HAT1, HDAC1, HDAC10, HDAC11, HDAC2, HDAC3, HDAC4, HDAC5, HDAC6, HDAC7, HDAC8, HDAC9, ING1, ING2, ING3, ING4, ING5, INO80, JMJD6, KAT2A, KAT2B, KAT5, KDM1A, KDM1B, KDM2A, KDM4A, KDM4B, KDM4C, KDM5A, KDM5B, KDM5C, KDM5D, KDM6A, KDM6B, LRWD1, MBD1, MBD2, MBD3, MBD4, MECOM, MECP2, MORF4L1, MPHOSPH8, MSH6, MTA1, MTA2, MTA3, MYSM1, NCOA1, NCOA2, NCOA3, NSD1, OGT, PARP1, PBRM1, PCGF1, PCGF2, PCGF3, PCGF5, PCGF6, PDP1, PHC1, PHC2, PHC3, PHF1, PHF13, PHF19, PHF2, PHF20, PHF20L1, PHF21A, PHF8, PRDM2, PRDM9, PRMT1, PRMT2, PRMT5, PRMT6, PRMT7, PYGO1, PYGO2, RAD21, RAG2, RBBP4, RBBP7, RBPJ, RNF168, RNF2, RNF20, RNF40, RNF8, RSF1, RUVBL1, RUVBL2, SELPLG, SETD1A, SETD1B, SETD7, SETDB1, SETMAR, SFMBT1, SIRT1, SIRT2, SIRT3, SIRT4, SIRT5, SIRT6, SIRT7, SMARCA1, SMARCA2, SMARCA4, SMARCA5, SMARCB1, SMARCC1, SMARCC2, SMARCD1, SMARCE1, SMNDC1, SMUG1, SMYD1, SMYD2, SRCAP, STK31, SUV39H1, SUV39H2, SUZ12, TAF1, TAF3, TDG, TDRD10, TDRD3, TDRD5, TDRD7, TDRD9, TDRKH, TET1, TET2, TET3, TP53BP1, TRDMT1, TRIM37, TRRAP, UHRF1, UHRF2, USP12, USP16, USP21, USP22, USP3, USP44, USP49, USP7, WDR5, ZBTB33, ZBTB38, ZBTB4, ZCWPW1
Column: NIHMS1735974-supplement-source_data_ext_fig_1.xlsx-1d-Unnamed_0

Genes (224): ACTL6A, ACTR5, ACTR6, ACTR8, AICDA, APOBEC1, APOBEC2, APOBEC3A, APOBEC3B, APOBEC3C, APOBEC3D, APOBEC3G, APOBEC3H, ARID1A, ARID2, ASH1L, ATF2, BAP1, BAZ1A, BCL7A, BMI1, BPTF, BRCA1, BRCC3, BRD4, BRD9, BRDT, BRPF1, BRWD1, CARM1, CBX1, CBX2, CBX4, CBX6, CBX7, CBX8, CDY1B, CDYL, CDYL2, CEACAM1, CHD1, CHD3, CHD4, CLOCK, CREBBP, CTCF, CUL4A, CUL4B, DDX5, DNMT1, DNMT3A, DNMT3B, DNMT3L, DOT1L, DPF3, DZIP3, EED, EHMT1, EHMT2, EP300, EP400, EPC1, EZH1, EZH2, GLYR1, GTF3C1, GTF3C4, HAT1, HDAC1, HDAC10, HDAC11, HDAC2, HDAC3, HDAC4, HDAC5, HDAC6, HDAC7, HDAC8, HDAC9, ING1, ING2, ING3, ING4, ING5, INO80, JMJD6, KAT2A, KAT2B, KAT5, KDM1A, KDM1B, KDM2A, KDM4A, KDM4B, KDM4C, KDM5A, KDM5B, KDM5C, KDM5D, KDM6A, KDM6B, LRWD1, MBD1, MBD2, MBD3, MBD4, MECOM, MECP2, MORF4L1, MPHOSPH8, MSH6, MTA1, MTA2, MTA3, MYSM1, NCOA1, NCOA2, NCOA3, NSD1, OGT, PARP1, PBRM1, PCGF1, PCGF2, PCGF3, PCGF5, PCGF6, PDP1, PHC1, PHC2, PHC3, PHF1, PHF13, PHF19, PHF2, PHF20, PHF20L1, PHF21A, PHF8, PRDM2, PRDM9, PRMT1, PRMT2, PRMT5, PRMT6, PRMT7, PYGO1, PYGO2, RAD21, RAG2, RBBP4, RBBP7, RBPJ, RNF168, RNF2, RNF20, RNF40, RNF8, RSF1, RUVBL1, RUVBL2, SELPLG, SETD1A, SETD1B, SETD7, SETDB1, SETMAR, SFMBT1, SIRT1, SIRT2, SIRT3, SIRT4, SIRT5, SIRT6, SIRT7, SMARCA1, SMARCA2, SMARCA4, SMARCA5, SMARCB1, SMARCC1, SMARCC2, SMARCD1, SMARCE1, SMNDC1, SMUG1, SMYD1, SMYD2, SRCAP, STK31, SUV39H1, SUV39H2, SUZ12, TAF1, TAF3, TDG, TDRD10, TDRD3, TDRD5, TDRD7, TDRD9, TDRKH, TET1, TET2, TET3, TP53BP1, TRDMT1, TRIM37, TRRAP, UHRF1, UHRF2, USP12, USP16, USP21, USP22, USP3, USP44, USP49, USP7, WDR5, ZBTB33, ZBTB38, ZBTB4, ZCWPW1
Column: NIHMS1735974-supplement-source_data_ext_fig_1.xlsx-1e-Unnamed_0

Paper: PMC8809507 (part 2 of 2)
